Paper: PMC12752630
Gene lists read by software from the paper's tables and supplementary files (Rummagene). Names were converted to human gene symbols, whatever the organism studied; row order is not kept.

Column: EXP2-5-20240129.nxml-TABLE_2-Gene_Name
Genes (12): ACO2, CS, DLST, FH, IDH2, IDH3A, MDH1, MDH2, OGDH, PC, SDHA, SUCLG1
